Gene lists read by software from the paper's tables and supplementary files (Rummagene). Names were converted to human gene symbols, whatever the organism studied; row order is not kept.

Genes (286): UBE2L6, IL15RA, ZFPM2, PDGFRA, PHF11, KLF9, PLLP, OLR1, WNT5A, IRAK3, HEY1, IL1B, TNFRSF11B, MAP3K1, AGAP1, SLC33A1, IL18RAP, TJP2, PLD1, ACSL3, AMPD3, TEF, RBM47, BATF3, C1R, ELOVL7, DAPK2, IFI44L, IL1R1, PLK2, KYNU, SDC4, PLPP3, DDR2, PCDH19, PANX1, A4GALT, TLR2, ST6GAL1, TRIM22, PSEN2, NFKBIE, TNFAIP1, ISG20, CD40, IFNGR2, XBP1, BTN3A2, LAD1, MAP3K8, ZNF423, ETV7, STX11, PIGV, TRIM25, CXCL11, DDX60, GIMAP4, TNFAIP8, SULF1, ANKRD1, MSX1, ALCAM, HTR2B, CYLD, TAP1, PIK3C2B, CLDN1, XAF1, CLEC2D, GFPT2, KLF7, KLF3, CSF3, PELO, PLAU, IL18R1, CXCL3, HERPUD1, SLC37A1, CX3CL1, CAV1, CASP1, CXCL6, NOCT, IL15, BCL2A1, TRIM21, BDKRB2, TFEC, NBN, GBP1, MYO10, NFE2L3, LRRC32, IFNGR1, DNAJB9, CYB5A, CD83, RCAN1, SLC25A37, RARRES1, WTAP, LAMP3, CA8, ZBTB5, SLC16A9, CASZ1, CSF2, INHBA, TNFAIP3, GUCY1A1, CD70, RAB27A, RIGI, EIF2AK3, ICAM1, PLA2G5, LIMS2, ARHGEF16, TRIM14, CCL2, LIF, STAT5A, ARID3B, PIM1, PHLDB2, APOL3, WARS1, MEOX1, CHN1, RFTN1, BIRC2, PTGES, TNFSF9, NUDT4, LOX, PLSCR4, IER5, CALCOCO2, LGALS9, BAMBI, OAS3, BMP2, PDE4D, PCDH10, ERO1B, ZEB2, TRAFD1, IFI35, CCL11, CAVIN2, RSAD2, PI4K2B, CCN3, FGF18, CDH11, SLC2A6, DOK5, SH3PXD2A, IRF1, PML, EFNA1, NFKB1, TLR3, ACKR3, ADAR, SHB, SSPN, EAF2, TNFAIP6, NFKBIA, TLE4, PDZD2, BIRC3, SQOR, CD69, TRAF1, GOLPH3L, NIBAN1, OAS1, CRYBG1, FBN1, BTN3A3, TGFBR3, KLF4, ABCA1, MX1, SUSD6, CD74, TMEM140, TCIM, TENT5A, PLK3, EGR2, IFIT3, ATF3, FIRRM, GCKR, N4BP2L1, FCGR2B, TLR4, GPRC5B, RND1, SLFN12, BMP4, BST1, CTSS, SLC31A2, DCLK1, SLC15A3, OPTN, TNFRSF1B, CCL1, TNFRSF9, SP110, NLRP3, IL7R, PTGFR, LIMA1, CHST7, TMCC2, PARP12, FZD6, OSMR, IDO1, IFI44, MEOX2, MSC, GUCY1B1, STAU2, NPHS1, NR4A3, NUB1, LIPF, CXCL10, GRAMD2B, SHFL, ZC3HAV1, EBI3, LYRM1, ARHGAP6, RELB, HIVEP2, DNAJA1, DRAM1, JUNB, GIMAP2, SLC39A14, DEPP1, OSGIN2, FLVCR2, PIM2, NEDD9, SAMHD1, RIPK2, IL6, COL8A1, TAPBPL, CPEB3, ABTB2, GCH1, BCL6, NMI, SLC40A1, RUNX1, ADORA2A, CDV3, FSTL3, TNFSF10, ROBO1, NALCN, MYB, CCL20, ETS1, ICOSLG, IL7, DMXL2, LAP3, EHD1, SGK1, ZNFX1, PTGFRN, IL10RA, F3, OAS2
Column: nar_33_10_3154__gki624.txt--Annotations
Caption: [Supplementary Material]

Genes (298): HLA-A, BMP4, GFPT2, IFNGR1, ERO1B, IRAK3, ACKR3, IKBKE, TAPBPL, EIF2AK3, FZD6, RFTN1, HERPUD1, LIMS2, IFNGR2, TEF, TNFAIP8, SP110, S100A3, ADAR, ETV7, PLPP3, WNT5A, PDGFRA, ABCA1, CX3CL1, ANKRD1, TRIM22, LAP3, COL8A1, IL10RA, NOCT, RIGI, BAMBI, NFE2L3, UBE2L6, PIK3C2B, TNFRSF11B, TCIM, NPHS1, SLC15A3, UVRAG, LTB, GCKR, ISG20, PSMB10, NLRP3, SDC4, NEDD9, MAP3K1, ICAM1, CDV3, WARS1, GOLPH3L, OAS1, ZEB2, BMP2, PHF11, TNFSF9, NFKBIA, ALCAM, TNFSF10, CCL4, MX1, CTSS, IFI30, KLF4, OAS3, BIRC2, ST6GAL1, A4GALT, SQOR, PHLDB2, NALCN, TNFRSF1B, IER5, KLF9, TLR3, FBN1, SAMHD1, NIBAN1, TRIM14, LIPF, SSPN, USP18, ZNF423, IL18RAP, TNFAIP1, CYLD, CYB5A, MYB, LAD1, PLK2, NFKBIE, SLC31A2, CHST7, DNAJB9, ARFGAP3, IDO1, SLC16A9, PML, EFNA1, SH3PXD2A, ARHGAP6, SLC2A6, JUNB, SLC40A1, ZBTB5, CAV1, UBD, MEOX1, GRAMD2B, CXCL10, ARHGEF16, LGALS9, WTAP, FSTL3, ABTB2, EGR2, ETS1, DAPK2, MAP3K5, CXCL3, FGF18, INHBA, NMI, IL18R1, CSF3, ICOSLG, CD83, KLF3, SULF1, PLA2G5, FCGR2A, GBP1, TNF, OPTN, SGK1, C1R, TAP1, CXCL11, CCL20, PARP12, ACSL3, PI4K2B, SOD2, IL7R, CDH11, NUDT4, BST1, IL6, NUB1, PLAU, GIMAP2, TLR4, LIF, CCL11, N4BP2L1, EBI3, IL7, IL15RA, CLEC2D, PLLP, CCL1, CSF2, CD70, HLA-B, PLD1, CD40, RUNX1, IFI44L, RAB27A, PDE4D, STAU2, ADORA2A, MYO10, STX11, TAP2, LOX, CFB, ZC3HAV1, ZFPM2, DCLK1, TFEC, PTGFR, BCL2A1, LAMP3, SHB, HLA-F, F3, CAVIN2, SRGAP2, SUSD6, PCDH19, HEY1, CEBPD, BIRC3, XAF1, HIVEP2, HSPA1A, OAS2, IFIT3, IL15, SLC37A1, ADA, BTN3A2, LST1, GUCY1A1, PCDH10, PANX1, OSMR, TRAFD1, TRIM25, RIPK2, OSGIN2, CD69, PSMB9, CHN1, APOL3, RCAN1, SLC39A14, BTN3A3, ATF3, MEOX2, NR4A3, RARRES1, SLC25A37, RELB, PTGFRN, LIMA1, PIM2, BATF3, AGAP1, HLA-C, PLSCR4, TNFAIP6, FNBP1, CD74, CPEB3, DDR2, PDZD2, STAT5A, RND1, IFI44, KYNU, PLK3, AMPD3, FLVCR2, CXCL6, GPRC5B, SERPINB8, IL1B, KLF7, MSC, PSEN2, RSAD2, TNFAIP3, ROBO1, TRIM21, MAP3K8, NFKB1, TRAF1, IRF1, IFI35, DEPP1, XBP1, ITGA1, GCH1, BCL6, GBP2, IL1R1, PTGES, CASP1, TNFRSF9, CA8, BDKRB2, SLC33A1, GUCY1B1, TLE4, DOK5, PSMB8, TJP2, ARID3B, CALCOCO2, DNAJA1, TLR2, MSX1, EAF2, TGFBR3, CCL5, CLDN1, PIM1, OLR1, HTR2B, EHD1, LITAF, TMCC2, CCL2
Column: nar_33_10_3154__gki624.txt--Unnamed_1
Caption: [Supplementary Material]

Paper: PMC1142402
